Paper: PMC5989647
Source: Rummagene, which extracts columns of genes from supplementary tables. Genes are given as human symbols even where the study used another organism, and not in the table's order.

Column: mmc2.xlsx-Sheet1-Unnamed_1
Caption: suggesting that these markers could be universal gene makers to identify male germ cells (**Table S6**)  Table S6. Universal Gene Makers to Identify Male Germ CellsGene locus is shown with galGal4 genome, and mRNA expression in three chick germ cell types are also shown
Genes (36): CSF1R, NR3C2, SOX18, KDR, IDH1, SALL4, JAG1, BRCA2, IGF1R, BCL2, SERPINF1, SATB1, VEGFA, ALDH1A1, MEIS1, AR, LIN28B, CD34, AHR, SPARC, ABCG2, MPL, TET2, ALCAM, REST, EDN1, GATA2, CD44, ZEB2, DNMT3B, CD9, KITLG, KLF4, ACE, IGFBP5, CDH2

Column: mmc3.xlsx-Sheet1-Unnamed_1
Caption: markers (121) were uncovered, and their expression change could be controlled by DNA methylation (**Table S7**)  Table S7. Chicken-Unique Spermatogonial Stem Cell Gene MarkersGene locus is shown with galGal4 genome, and mRNA expression in three chick germ cell types are also shown
Genes (119): PDP1, DNAJB4, CLC, KIF2C, COL12A1, TIPE1, SCRN2, COL16A1, HPS1, IRF8, TTC39A, LPL, AURKA, TXNRD1, FHOD3, ALDH1A3, CRIM1, COL6A1, COL3A1, KIF26A, CASTOR1, PPM1H, OSR2, CRYAB, FIBIN, OIT3, SEMA7A, RBP5, KIF26B, CLDN1, C17orf75, MAST4, WFIKKN1, SRPX2, GPRIN1, COLEC10, PIGG, ESRP2, TSPAN1, TMEM150C, HPGDS, RGS2, RRAD, RFTN2, PHLDB1, PLTP, KDM4C, MXD4, MDM4, BPGM, TTYH3, TMEM144, LARP6, PDGFD, TESK1, SLC25A15, CLDN3, COL4A1, TMOD1, LHFPL6, DMD, CLEC3B, GRP, SLC16A6, PID1, LIMK2, COTL1, FEZ1, SLC2A3, TMPRSS9, GULP1, TTLL4, FAM174A, ASAP1, ASS1, FANCF, CREB5, PTPN21, DMRT1, HSPB2, RHOV, PHGDH, PTPRU, PLPP1, ZNF804A, EGFLAM, GCSH, UBE2J1, ZFPM2, BLOC1S6, ADAD1, ADAMTS7, CMTM8, GRHL2, APBB1IP, RGS4, ILDR2, GAS7, BTBD3, NID2, NEK2, CTTNBP2, HS3ST1, GCNT1, LECT2, NAGA, NDNF, COL24A1, PIP5K1B, GPR156, COL11A1, PCDH1, FZD4, TSHZ3, EDNRA, SUSD1, RARRES1, KIRREL3, DNAAF9
